Paper: PMC11035142
Gene lists read by software from the paper's tables and supplementary files (Rummagene). Names were converted to human gene symbols, whatever the organism studied; row order is not kept.

Column: 12916_2024_3392_MOESM1_ESM.docx-0-Proteomic_marker
Genes (68): AGRP, CCL2, CCL20, CCL3, CCL4, CD40, CD40LG, CHI3L1, CSF1, CSTB, CTSD, CTSL, CX3CL1, CXCL1, CXCL16, CXCL6, EGF, ESM1, FABP4, FAS, GAL, GDF15, HGF, IKBKG, IL18, IL1RN, IL27, IL4, IL6, IL6R, ITGB1BP2, KITLG, KLK11, KLK6, LEP, MB, MMP10, MMP12, MMP3, MMP7, MPO, NGF, NPPB, PAPPA, PECAM1, PLAUR, PRL, PTX3, REN, RETN, RNASE3, S100A12, SELE, SELPLG, SIRT2, SPON1, SRC, TEK, TF, TNFRSF10B, TNFRSF11B, TNFRSF1A, TNFRSF1B, TNFSF10, TNFSF11, TNFSF14, VEGFD, XPNPEP2
